Paper: PMC8554235
Source: Rummagene, which extracts columns of genes from supplementary tables. Genes are given as human symbols even where the study used another organism, and not in the table's order.

Column: DataSheet_1.docx-0-ANTIBODY
Caption: titration, that it upregulated FKBP51 in pilot studies of PBMCs from a healthy volunteer (**Supplementary Figure S1**)  Click here for additional data file
Genes (10): IFNG, TNF, CD19, CD14, IL4, IL9, CD4, IL7R, IL10, IL17A
